Paper: PMC9645573
Source: Rummagene, which extracts columns of genes from supplementary tables. Genes are given as human symbols even where the study used another organism, and not in the table's order.

Column: BTA-102-2-44212.nxml--Target_gene
Caption: we assessed the possible target genes that may be related to any human disorders. **Table 3**  Disease-associated target genes of G. gnemon miRNAs in the human transcriptomeMYBPC2C1RL1-AS1FCN1OTOFMRASRPGRTERF2IPEPHA1-AS1KLF6MPZL2PTCH1CCL16ASCL1BRD3FERMT3GRIA3INCENPKAT6BNEXNLRP2
Genes (18): CCL16, NEXN, MRAS, GRIA3, MPZL2, FERMT3, KLF6, FCN1, INCENP, MYBPC2, RPGR, OTOF, PTCH1, ASCL1, BRD3, KAT6B, TERF2IP, LRP2
